Paper: PMC10858114
Source: Rummagene, which extracts columns of genes from supplementary tables. Genes are given as human symbols even where the study used another organism, and not in the table's order.

Column: 431_2023_Article_5279.nxml-Table_2-Gene
Genes (18): AFF4, BPTF, CWC27, FBXO11, FOXP1, GRIN2B, KCNMA1, OTUD6B, POU3F3, PTCH1, SATB2, SETD5, SPEN, SUZ12, SYT1, TAOK1, TNRC6B, TSC2
